Paper: PMC7422001
Gene lists read by software from the paper's tables and supplementary files (Rummagene). Names were converted to human gene symbols, whatever the organism studied; row order is not kept.

Column: 1910215.f1.docx-0-Gene
Caption: S1: additional details of GTEx data  Click here for additional data file
Genes (222): ABCF1, ABHD16A, AFF3, AGER, AIRIM, ALDH2, AP4B1, APOBEC3C, APOBEC3H, APOM, ARFGEF3, ATF6B, ATP5F1C, ATP6V1G2, B3GALT4, BAG6, BCL2L15, BUB1, C1orf122, C2, C4A, C4B, CARM1, CASP8, CCHCR1, CCR6, CD40, CEP43, CFLAR, CLIC1, CMC1, COG6, CSF3, CSNK2B, CUTA, CYB561A3, CYP21A2, DAGLA, DCLRE1B, DCTN3, DDB1, DDX17, EGFL8, EML3, ERBB2, ERVW-1, FADS1, FADS2, FAM161A, FBXO42, FHL3, FKBPL, FLACC1, FLOT1, FOXO1, GALNT15, GALT, GART, GATAD1, GBA1, GPN3, GSDMA, GSDMB, HLA-B, HLA-C, HLA-DMA, HLA-DOB, HLA-DQA1, HLA-DQA2, HLA-DQB1, HLA-DQB2, HLA-DRA, HLA-DRB1, HYCC2, ICAM5, IER3, IKZF3, IL11RA, IL6R, INPP5B, IRF5, JRKL, KCNE1, KCNE2, KCTD18, KEAP1, LST1, LY6G5B, MAML2, MANEAL, MEAF6, MED24, MICA, MICB, MMEL1, MORC3, MPIG6B, MRPS28, MSL1, MTHFSD, MTLN, MYRF, NCALD, NELFE, NEU1, NHLRC3, NIF3L1, NOTCH4, NPR1, NUDT12, ORMDL3, PADI3, PAM, PBX2, PBXIP1, PDE4A, PDGFB, PERP, PEX7, PFKFB3, PGA3, PHETA1, PHTF1, PLXDC1, POU3F1, POU5F1, PPIL3, PPIP5K2, PPP1R10, PPP1R18, PPT2, PRDM15, PRPF19, PRR3, PRRT1, PRXL2B, PSMB8, PSMB9, PSMD3, PSORS1C1, PSORS1C2, PUS10, RAB3IL1, RASGRP1, RAVER1, RBM17, RBM48, RBPJ, RCAN1, REV1, RNASET2, RNF5, RPL31, RPS19BP1, RPS6KA2, RUSC2, S100A1, S100A13, S100A16, S100A3, SDC4, SEL1L3, SEPSECS, SF3A3, SGO2, SH2B3, SHC1, SHFL, SIGMAR1, SKIC2, SLAIN2, SLC15A3, SLC25A15, SLC44A2, SMIM20, SNN, SNX29, SPATA31F1, SPATA31G1, STARD3, STAT4, STOML2, SUMO1, SYNGAP1, SYNGR1, TAF3, TAF6L, TAP2, TAPBP, TBC1D19, TCF19, TCTN1, TEC, TESK1, TMED1, TMEM229B, TMEM258, TNFRSF14, TNPO3, TPD52, TTC34, TXK, TXNDC11, TXNDC9, TYK2, UBAP1, UBAP2, UBASH3A, UBE2Q1, UBR5, UNC13B, USP34, UTP11, VARS1, VARS2, VPS37C, ZBTB3, ZC3H12A, ZC3H7A, ZFYVE26, ZNF560, ZPBP2
